Source: Rummagene, which extracts columns of genes from supplementary tables. Genes are given as human symbols even where the study used another organism, and not in the table's order.

Genes (732): ABCC4, ACAA1, ACACA, ACKR5, ACP3, ACTG2, ACTL8, ADAM17, ADAMTS4, ADAMTS7, ADAP1, ADAT3, ADCY3, ADPRH, ADPRHL1, AFAP1L1, AFF4, AGK, AGO4, AIFM2, AK5, AKAP5, ALDH3A1, ALDOC, ALG10B, ALKAL2, ALMS1, ALPL, AMDHD2, AMOTL1, ANK3, ANLN, ANO8, AP4M1, APBB2, APCDD1, APLN, APOBEC3B, AREG, ARHGAP20, ARHGAP31, ARHGEF33, ARID3A, ARID3C, ARID5A, ARMC7, ARNT2, ATL2, ATP10D, ATP11A, B9D2, BACH2, BAMBI, BATF, BATF2, BATF3, BAZ1B, BCL2A1, BCL2L1, BCL2L10, BCL3, BCL6B, BDP1, BEX2, BHLHA15, BHLHE41, BRIP1, BRWD1, BST1, BTBD19, C17orf113, C1QA, C2orf81, C5, C5orf34, C7orf57, C8orf58, CABLES1, CABLES2, CACNA1A, CAND1, CAPN7, CARD16, CARF, CASP1, CASP10, CASP4, CASP5, CASP8AP2, CBLL1, CCDC102B, CCDC122, CCDC125, CCDC138, CCL20, CCL22, CCNE2, CCNG2, CCNI2, CCR10, CD151, CD1C, CD226, CD300E, CD7, CD8A, CD8B, CDK13, CDK19, CELSR2, CEP290, CEP295, CEP41, CFAP54, CFHR1, CFI, CFLAR, CHRD, CHST2, CIMAP1B, CKAP2, CKAP4, CLDN14, CLDN5, CLEC17A, CLEC4M, CLIC4, CMAS, CNTNAP1, COA1, CP, CPAP, CRACD, CRACR2A, CRISPLD2, CRLF2, CRYM, CS, CTCFL, CXCL5, CYGB, CYP26A1, DCK, DCLRE1C, DDAH2, DDR1, DENND4A, DEPDC7, DGKD, DGKG, DHFR, DHRSX, DIP2C, DIRAS1, DKK3, DNAH7, DNAJC10, DNASE1L3, DNER, DOP1A, DSCAML1, DUSP15, DUSP5, DYNC2I1, DYRK2, DYSF, E2F7, EBI3, ECE1, ECHDC2, EDEM3, EFEMP2, EGFL7, EHBP1, EHBP1L1, EIF2AK2, EIF2AK3, ELF1, ELF3, EMILIN2, EML3, ENPP3, EPHA4, EPHB1, EXOC3L1, EYA2, FAAP20, FAM120C, FAM135A, FAM170B, FAM171A2, FAM177A1, FAM199X, FAM209B, FAM3C, FANCB, FARS2, FATE1, FBXL15, FBXL18, FBXL4, FBXO11, FBXO21, FBXW8, FCGR1A, FCRL4, FCRL5, FER, FEZ1, FFAR1, FGF22, FGF9, FHL3, FHOD1, FKTN, FMO2, FOXF2, FOXP1, FPR1, FSD2, FUOM, GAB2, GAL3ST4, GALNT15, GALNT18, GCM1, GCNT1, GEMIN8, GFRA3, GIMAP1, GJB7, GLP1R, GMCL1, GNA15, GOPC, GPAT3, GPC2, GPR180, GPR183, GPR75, GRAMD1B, GSX1, GTF2I, GTPBP10, GXYLT1, GZF1, GZMH, H1-2, H2AC6, H2BC11, H2BC12, H2BC17, H2BC4, H2BC5, H3C10, H3C8, H4C8, HCK, HCST, HES6, HEXIM1, HIC1, HK3, HLA-A, HOXC11, HP, HPS3, HPSE2, HRK, HSD3B7, HSDL2, HSF2BP, HSF4, HTR6, IBTK, ID2, IDH2, IDO1, IDO2, IFI35, IFI6, IFIT2, IFITM3, IFT43, IGSF11, IKZF2, IL10, IL10RA, IL16, IL19, IL1B, IL5RA, IL6, IL7, ILRUN, INAFM1, ING3, INHBB, INPP1, INVS, IQCB1, IRAK1BP1, IRAK2, IRF3, ITGA4, ITGB3, JCHAIN, JPH4, JUND, KANK2, KANK3, KANSL1L, KATNAL2, KCNA2, KCNC3, KCNE4, KCNK9, KCNMB2, KCNQ5, KCNS1, KCNS3, KCTD15, KCTD19, KICS2, KIF27, KIFC3, KISS1R, KLHL15, KLHL32, KMT2C, KMT2D, KNTC1, LBX2, LCORL, LEMD3, LGALS3, LGR4, LILRB3, LLGL2, LMBRD2, LOC102723996, LRG1, LRPPRC, LRRC14B, LRRC36, LRRCC1, LTBR, LTF, LYRM7, LYVE1, MAG, MAGI1, MANEA, MAP2, MAP3K6, MAPK10, MARCHF2, MARCO, MARF1, MATK, MBLAC2, MBNL3, MCCC1, MCFD2, MCUB, MDFI, MESP2, MET, MGARP, MGAT5, MIER3, MIS18BP1, MLKL, MME, MMS22L, MNDA, MPEG1, MPRIP, MS4A4E, MSH6, MSRB1, MSX1, MT1E, MT1F, MT1G, MT1H, MT1M, MT2A, MTCL2, MTHFD1L, MTMR10, MTR, MVP, MYC, MYL9, MYO3A, MYO7A, MYO9A, MYOCD, N4BP2, NAGS, NAP1L1, NAPSA, NBPF1, NCR3LG1, NDUFAF6, NECTIN2, NEMP1, NES, NFKBID, NFKBIE, NFKBIZ, NFXL1, NIPAL1, NKG7, NME8, NMNAT2, NMU, NOL3, NOS2, NR4A3, NRIP3, NRXN1, NSG1, NT5M, NTS, NUP205, NWD1, OAT, ODC1, OGFRL1, OR13A1, ORM2, P2RY6, P3H2, PALS2, PAM, PAN2, PAQR3, PARD6G, PARP15, PAWR, PBX2, PCBP4, PCDH12, PCDH17, PCK1, PCOLCE, PCSK1N, PDE3B, PDE4B, PDE8B, PDK1, PEG10, PER2, PEX1, PGAP4, PGF, PGM2L1, PHIP, PHLDA1, PHLDB3, PIK3R6, PIM2, PIP5K1B, PIPOX, PKM, PLAAT3, PLBD1, PLCXD3, PLD2, PLEKHA2, PLEKHG4, PLEKHH3, PLSCR1, PLXNA2, PM20D2, PNMA2, POLA1, POM121, POU2AF3, PPFIA3, PPM1M, PPP1R14D, PPP1R3G, PPP2R3B, PRDM1, PRICKLE1, PRR15, PRR15L, PRX, PSENEN, PSMB10, PSPH, PTCD3, PTCH1, PTER, PTHLH, PTPN1, PTPRG, PTPRJ, PUM2, PUS7, QSER1, R3HDM2, RAB13, RAB15, RAB29, RAB36, RAB39B, RABEP1, RAD17, RANBP2, RASGRF2, RASGRP4, RASL12, RBM20, RBP1, RCBTB1, RCOR1, RECK, REEP2, REL, REV3L, RFFL, RFX2, RHEB, RHOC, RIMKLB, RINT1, RIPOR3, RMDN2, RNASEH1, RNF183, RNF227, RNF44, RNFT2, RPGRIP1L, RPL36A, RXYLT1, S100A3, SAXO6, SCAF4, SCN2A, SCRN2, SEC61B, SECTM1, SELENOH, SELENOI, SELENOW, SEMA3D, SEMA4C, SENP2, SETD7, SFN, SH2D3C, SH3BP1, SH3BP5, SH3YL1, SHANK1, SHANK2, SHC2, SHPRH, SIM1, SINHCAF, SKP2, SLA, SLC16A1, SLC16A7, SLC25A15, SLC25A53, SLC35B4, SLC35E3, SLC35E4, SLC35F5, SLC39A7, SLC4A5, SLC4A7, SLC7A3, SLC7A6, SLC9B2, SLIT1, SMAD3, SMAD5, SMARCA4, SMC1A, SOAT2, SOD3, SOX2, SPECC1, SPEN, SPIB, SPRING1, SPRYD4, SSBP2, STAB1, STAB2, STAG2, STAMBPL1, STAP1, STARD9, STAT3, STC2, STEAP1B, STK40, STON2, STRBP, STX7, SULF2, SYCP2L, SYT13, SYTL3, TACSTD2, TAPT1, TASOR2, TBC1D8, TCAIM, TCERG1, TCF12, TCTN1, TERT, TESK2, TFDP1, TFPI, TGFB3, TGIF1, THAP2, THEMIS2, THOC2, THPO, THY1, TIMELESS, TMEM184B, TMEM204, TMEM54, TMEM63B, TMEM74, TMEM74B, TMPRSS13, TMPRSS6, TMSB15B, TNFRSF11A, TNFRSF13B, TNFRSF21, TNKS, TOMM34, TP53, TP53I3, TP53INP1, TPCN1, TPP2, TRAFD1, TRAPPC4, TRIM21, TRIM24, TRIM3, TRIM69, TRMT61B, TRPC6, TRPM6, TRPM7, TRPV2, TRRAP, TSACC, TSLIG3A, TSPAN13, TSPAN4, TTC21B, TTF2, TUBB6, TUBGCP3, TXLNG, UBALD2, UBE2H, UBE2J1, UBTD1, UFL1, UGT8, ULBP1, UNC119, UQCRH, UQCRHL, USP34, USP53, VAMP5, VCL, VCPKMT, VMO1, VMP1, VOPP1, VPREB1, VSIR, WASF1, WASHC4, WDR19, WFDC2, WNT11, WNT9A, WRN, XK, XKR8, XPO1, XRCC2, XYLT2, YY2, ZBED1, ZBTB32, ZBTB39, ZC3H12A, ZC3H8, ZCCHC18, ZCCHC7, ZDBF2, ZFAND4, ZFP62, ZKSCAN1, ZNF205, ZNF217, ZNF250, ZNF280D, ZNF318, ZNF326, ZNF365, ZNF385C, ZNF605, ZNF608, ZNF664, ZNF770, ZNF92, ZNG1B, ZYG11A, ZZZ3
Column: bcd-25-0099_supplementary_table_s2_suppst2.xlsx-C_DEGs_RNA-seq-Supplementary_table_S2C_List_of_differentially_expressed_genes_in_IGHUND_vs_IGH_GCB_MB2_DE_DLBCL_HGBCL-DH-BCL2_-BCL6

Genes (731): ABCC4, ACAA1, ACACA, ACKR5, ACP3, ACTG2, ACTL8, ADAM17, ADAMTS4, ADAMTS7, ADAP1, ADAT3, ADCY3, ADPRH, ADPRHL1, AFAP1L1, AFF4, AGK, AGO4, AIFM2, AK5, AKAP5, ALDH3A1, ALDOC, ALG10B, ALKAL2, ALMS1, ALPL, AMDHD2, AMOTL1, ANK3, ANLN, ANO8, AP4M1, APBB2, APCDD1, APLN, APOBEC3B, AREG, ARHGAP20, ARHGAP31, ARHGEF33, ARID3A, ARID3C, ARID5A, ARMC7, ARNT2, ATL2, ATP10D, ATP11A, B9D2, BACH2, BAMBI, BATF, BATF2, BATF3, BAZ1B, BCL2A1, BCL2L1, BCL2L10, BCL3, BCL6B, BDP1, BEX2, BHLHA15, BHLHE40, BHLHE41, BRIP1, BRWD1, BST1, BTBD19, C17orf113, C1QA, C2orf81, C5, C5orf34, C7orf57, C8orf58, CABLES1, CABLES2, CACNA1A, CAND1, CAPN7, CARD16, CARF, CASP1, CASP10, CASP4, CASP5, CASP8AP2, CBLL1, CCDC102B, CCDC122, CCDC125, CCDC138, CCL20, CCL22, CCNE2, CCNG2, CCNI2, CCR10, CD151, CD1C, CD226, CD300E, CD7, CD8A, CD8B, CDK13, CDK19, CELSR2, CEP290, CEP295, CEP41, CFAP54, CFHR1, CFI, CFLAR, CHRD, CHST2, CIMAP1B, CKAP2, CKAP4, CLDN14, CLDN5, CLEC17A, CLEC4M, CLIC4, CMAS, CNTNAP1, COA1, CP, CPAP, CRACD, CRACR2A, CRISPLD2, CRLF2, CRYM, CS, CTCFL, CXCL5, CYGB, CYP26A1, DCK, DCLRE1C, DDAH2, DDR1, DENND4A, DEPDC7, DGKD, DGKG, DHFR, DHRSX, DIP2C, DIRAS1, DKK3, DNAH7, DNAJC10, DNASE1L3, DNER, DOP1A, DSCAML1, DUSP15, DUSP5, DYNC2I1, DYRK2, DYSF, E2F7, EBI3, ECE1, ECHDC2, EDEM3, EFEMP2, EGFL7, EHBP1, EHBP1L1, EIF2AK2, EIF2AK3, ELF1, ELF3, EMILIN2, EML3, ENPP3, EPHA4, EPHB1, EXOC3L1, EYA2, FAAP20, FAM120C, FAM135A, FAM170B, FAM171A2, FAM177A1, FAM199X, FAM209B, FAM3C, FANCB, FARS2, FATE1, FBXL15, FBXL18, FBXL4, FBXO11, FBXO21, FBXW8, FCGR1A, FCRL4, FCRL5, FER, FEZ1, FFAR1, FGF22, FGF9, FHL3, FHOD1, FKTN, FMO2, FOXF2, FOXP1, FPR1, FSD2, FUOM, GAB2, GAL3ST4, GALNT15, GALNT18, GCM1, GCNT1, GEMIN8, GFRA3, GIMAP1, GJB7, GLP1R, GMCL1, GNA15, GOPC, GPAT3, GPC2, GPR180, GPR183, GPR75, GRAMD1B, GSX1, GTF2I, GTPBP10, GXYLT1, GZF1, GZMH, H1-2, H2AC6, H2BC11, H2BC12, H2BC17, H2BC4, H2BC5, H3C10, H3C8, H4C8, HCK, HCST, HES6, HEXIM1, HIC1, HK3, HLA-A, HOXC11, HP, HPS3, HPSE2, HRK, HSD3B7, HSDL2, HSF2BP, HSF4, HTR6, IBTK, ID2, IDH2, IDO1, IDO2, IFI35, IFI6, IFIT2, IFITM3, IFT43, IGSF11, IKZF2, IL10, IL10RA, IL16, IL19, IL1B, IL5RA, IL6, IL7, ILRUN, INAFM1, ING3, INHBB, INPP1, INVS, IQCB1, IRAK1BP1, IRAK2, IRF3, ITGA4, ITGB3, JCHAIN, JPH4, JUND, KANK2, KANK3, KANSL1L, KATNAL2, KCNA2, KCNC3, KCNE4, KCNK9, KCNMB2, KCNQ5, KCNS1, KCNS3, KCTD15, KCTD19, KICS2, KIF27, KIFC3, KISS1R, KLHL15, KLHL32, KMT2C, KMT2D, KNTC1, LBX2, LCORL, LEMD3, LGALS3, LGR4, LILRB3, LLGL2, LMBRD2, LRG1, LRPPRC, LRRC14B, LRRC36, LRRCC1, LTBR, LTF, LYRM7, LYVE1, MAG, MAGI1, MANEA, MAP2, MAP3K6, MAPK10, MARCHF2, MARCO, MARF1, MATK, MBLAC2, MBNL3, MCCC1, MCFD2, MCUB, MDFI, MESP2, MET, MGARP, MGAT5, MIER3, MIS18BP1, MLKL, MME, MMS22L, MNDA, MPEG1, MPRIP, MS4A4E, MSH6, MSRB1, MSX1, MT1E, MT1F, MT1G, MT1H, MT1M, MT2A, MTCL2, MTHFD1L, MTMR10, MTR, MVP, MYC, MYL9, MYO3A, MYO7A, MYO9A, MYOCD, N4BP2, NAGS, NAP1L1, NAPSA, NBL1, NBPF1, NCR3LG1, NDUFAF6, NECTIN2, NEMP1, NES, NFKBID, NFKBIE, NFKBIZ, NFXL1, NIPAL1, NKG7, NME8, NMNAT2, NMU, NOL3, NOS2, NR4A3, NRIP3, NRXN1, NSG1, NT5M, NTS, NUP205, NWD1, OAT, ODC1, OGFRL1, OR13A1, ORM2, P2RY6, P3H2, PAM, PAN2, PAQR3, PARD6G, PARP15, PAWR, PBX2, PCBP4, PCDH12, PCDH17, PCK1, PCOLCE, PCSK1N, PDE3B, PDE4B, PDE8B, PDK1, PEG10, PER2, PEX1, PGAP4, PGF, PGM2L1, PHIP, PHLDA1, PHLDB3, PIK3R6, PIM2, PIP5K1B, PIPOX, PKM, PLAAT3, PLBD1, PLCXD3, PLD2, PLEKHA2, PLEKHH3, PLSCR1, PLXNA2, PM20D2, PNMA2, POLA1, POM121, POU2AF3, PPFIA3, PPM1M, PPP1R14D, PPP1R3G, PPP2R3B, PRDM1, PRICKLE1, PRR15, PRR15L, PRX, PSENEN, PSMB10, PSPH, PTCD3, PTCH1, PTER, PTHLH, PTPN1, PTPRG, PTPRJ, PUM2, PUS7, QSER1, R3HDM2, RAB13, RAB15, RAB29, RAB36, RAB39B, RABEP1, RAD17, RANBP2, RASGRF2, RASGRP4, RASL12, RBM20, RBP1, RCBTB1, RCOR1, RECK, REEP2, REL, REV3L, RFFL, RFX2, RHEB, RHOC, RIMKLB, RINT1, RIPOR3, RMDN2, RNASEH1, RNF183, RNF227, RNF44, RNFT2, RPGRIP1L, RPL36A, RXYLT1, S100A3, SAXO6, SCAF4, SCN2A, SCRN2, SEC61B, SECTM1, SELENOH, SELENOI, SELENOW, SEMA3D, SEMA4C, SENP2, SETD7, SFN, SH2D3C, SH3BP1, SH3BP5, SH3YL1, SHANK1, SHANK2, SHC2, SHPRH, SIM1, SINHCAF, SKP2, SLA, SLC16A1, SLC16A7, SLC25A15, SLC25A53, SLC35B4, SLC35E3, SLC35E4, SLC35F5, SLC39A7, SLC4A5, SLC4A7, SLC7A3, SLC7A6, SLC9B2, SLIT1, SMAD3, SMAD5, SMARCA4, SMC1A, SOAT2, SOD3, SOX2, SPECC1, SPEN, SPIB, SPRING1, SPRYD4, SSBP2, STAB1, STAB2, STAG2, STAMBPL1, STAP1, STARD9, STAT3, STC2, STEAP1B, STK40, STON2, STRBP, STX7, SULF2, SYCP2L, SYT13, SYTL3, TACSTD2, TAPT1, TASOR2, TBC1D8, TCAIM, TCERG1, TCF12, TCTN1, TERT, TESK2, TFDP1, TFPI, TGFB3, TGIF1, THAP2, THEMIS2, THOC2, THPO, THY1, TIMELESS, TMEM184B, TMEM204, TMEM54, TMEM63B, TMEM74, TMEM74B, TMPRSS13, TMPRSS6, TMSB15B, TNFRSF11A, TNFRSF13B, TNFRSF21, TNKS, TOMM34, TP53, TP53I3, TP53INP1, TPCN1, TPP2, TRAFD1, TRAPPC4, TRIM21, TRIM24, TRIM3, TRIM69, TRMT61B, TRPC6, TRPM6, TRPM7, TRPV2, TRRAP, TSACC, TSLIG3A, TSPAN13, TSPAN4, TTC21B, TTF2, TUBB6, TUBGCP3, TXLNG, UBALD2, UBE2H, UBE2J1, UBTD1, UFL1, UGT8, ULBP1, UNC119, UQCRH, UQCRHL, USP34, USP53, VAMP5, VCL, VCPKMT, VMO1, VMP1, VOPP1, VPREB1, VSIR, WASF1, WASHC4, WDR19, WFDC2, WNT11, WNT9A, WRN, XK, XKR8, XPO1, XRCC2, XYLT2, YY2, ZBED1, ZBTB32, ZBTB39, ZC3H12A, ZC3H8, ZCCHC18, ZCCHC7, ZDBF2, ZFAND4, ZFP62, ZKSCAN1, ZNF117, ZNF205, ZNF217, ZNF250, ZNF280D, ZNF318, ZNF326, ZNF365, ZNF385C, ZNF605, ZNF608, ZNF664, ZNF770, ZNF92, ZNG1B, ZYG11A
Column: bcd-25-0099_supplementary_table_s2_suppst2.xlsx-C_DEGs_RNA-seq-Unnamed_1

Genes (76): ACACA, ATP10D, BCL2A1, BRIP1, CAND1, CCL22, CCNE2, CCNG2, CEP290, CFLAR, CHST2, CPAP, CS, CXCL5, DCLRE1C, DHFR, DNAJC10, DYRK2, E2F7, EBI3, EDEM3, EIF2AK3, ELF3, FBXL18, FBXW8, FCGR1A, GCNT1, HSDL2, IDH2, IDO1, IDO2, IFI35, IL10, KMT2C, KMT2D, LRPPRC, LYRM7, MSH6, MT1F, MT1M, MT2A, MTHFD1L, MTR, MYC, NAP1L1, NFKBIZ, ODC1, PCK1, PDE4B, PDK1, POLA1, PSMB10, PTHLH, PTPN1, RAD17, RANBP2, REV3L, SAXO6, SECTM1, SKP2, SMC1A, STAB1, STAG2, TFDP1, TGFB3, THPO, TIMELESS, TP53, TUBGCP3, UBE2J1, UGT8, UQCRH, UQCRHL, WRN, XRCC2, ZNG1B
Column: bcd-25-0099_supplementary_table_s2_suppst2.xlsx-D_Selected_DEG_GO-Unnamed_1

Genes (770): ABCA1, ABCA6, ABRACL, ACKR3, ACP3, ACSF3, ACY1, ADAM8, ADAT2, ADTRP, AFMID, AICDA, AKAP5, AKR1A1, ALDH7A1, ALK, ALOX5, ALS2, AMIGO2, ANKRD33B, ANLN, ANP32B, APBB2, APOBEC3B, APOLD1, APOM, APP, ARHGAP19, ARHGAP25, ARHGEF39, ARID2, ARID3B, ARL6IP1, ARLN, ARMH1, ARPC2, ASPM, ATAD2, ATF4, ATIC, ATM, ATP6V1C2, ATP6V1G3, ATP8B3, AURKA, AURKB, B2M, BACH2, BATF, BATF3, BCAR3, BCL2A1, BCL6, BCR, BIRC3, BIRC5, BLK, BLOC1S6, BMI1, BMP7, BRCA1, BRD8, BRIP1, BTN2A2, BTN3A3, BUB1, BUB1B, C1S, C1orf115, C3, CAB39, CALR, CAMTA1, CAPN2, CARHSP1, CCDC110, CCDC78, CCL17, CCL22, CCL3, CCL4, CCNA2, CCNB1, CCNB2, CCND2, CCND3, CCNE2, CCNF, CD2, CD200, CD24, CD247, CD27, CD38, CD3D, CD3E, CD3G, CD4, CD40, CD40LG, CD44, CD46, CD48, CD55, CD58, CD6, CD63, CD69, CD7, CD72, CD79B, CD80, CD83, CDC20, CDC25A, CDC25B, CDC25C, CDC6, CDC7, CDCA2, CDCA3, CDCA8, CDH1, CDH2, CDK1, CDK13, CDK19, CDK2, CDK5R1, CDKN2C, CDKN2D, CDKN3, CDT1, CEBPA, CEBPB, CENPA, CENPE, CENPF, CEP55, CEP70, CFAP251, CFLAR, CHD7, CHEK1, CIITA, CKAP2, CKAP5, CKS1B, CLEC7A, CLIC4, CLN5, CLU, COBLL1, COL27A1, COLEC12, CPEB4, CR1, CR2, CRACD, CREBBP, CREM, CSF2RB, CTCFL, CTLA4, CTSH, CXCL13, CXCL14, CXCR4, CXCR5, CYLD, CYTH1, CYTH3, CYTH4, DCK, DDB2, DDIT4, DDX21, DDX31, DEPDC1, DEPDC1B, DEPTOR, DGKG, DHRS9, DHX33, DIMT1, DLGAP5, DLL1, DNASE1, DNMT1, DNMT3A, DNMT3B, DOCK10, DSC3, DSP, DST, DSTN, DTX1, DUSP10, DUSP2, DUSP22, DUSP4, E2F1, E2F5, EBI3, ECT2, EGR1, EGR2, EGR3, EIF4EBP3, ESPL1, ESR1, ETS1, ETV5, EWSR1, EZH2, EZR, FAM107B, FAM216A, FAM241A, FANCA, FANCB, FANCG, FANCI, FBLN5, FBXO43, FCER2, FCRL5, FEN1, FEZ1, FGF11, FGFR2, FHIT, FMNL2, FN1, FOXM1, FOXO1, FYN, GADD45A, GADD45B, GADD45G, GALNT6, GAMT, GAS1, GAS2L3, GATA2, GATA3, GBP1, GCSAM, GIMAP4, GLDC, GMDS, GNG12, GNG2, GNG4, GNG7, GNG8, GNL3, GPR137B, GPR183, GPSM2, GTSE1, H1-10, H2AC11, H2AX, H2AZ2, H3-3A, H3C10, H3C2, H3C8, HACD2, HAGHL, HAUS8, HCK, HDAC9, HELLS, HES1, HES6, HEY1, HIVEP1, HIVEP3, HJURP, HLA-A, HLA-B, HLA-C, HLA-DOA, HLA-DPA1, HLA-DQA1, HLA-DQB1, HLA-DRA, HLA-DRB3, HLA-DRB4, HLA-DRB5, HLA-E, HLA-F, HLA-G, HMGB1, HMGB3, HMMR, HMSD, HOPX, HRK, HSP90AB1, HSP90B1, HSPA5, HSPB1, HTR3A, ICAM1, ICAM2, ICAM3, ICOS, IDO1, IER2, IER3, IER5, IFI16, IFI30, IFITM1, IFNGR1, IFT122, IKBKE, IL10RA, IL13RA1, IL15RA, IL18, IL21, IL21R, IL27RA, IL2RB, IL2RG, IL32, IL4I1, IL4R, IL6R, IL6ST, IL7, INHBB, IPO4, IQSEC1, IRF3, IRF4, IRF8, ISG20, ITGAX, ITGB1, ITGB2, ITGB4, ITGB8, ITK, JADE1, JAK2, JAK3, JAM2, JCHAIN, JPT1, JUNB, KANK2, KDM6A, KDM6B, KIF11, KIF14, KIF18B, KIF20A, KIF22, KIF23, KIF2C, KIF4A, KIFC1, KMO, KMT2A, KNL1, KNSTRN, KYNU, LAMA3, LAMB3, LAMC2, LAT, LCK, LGALS3, LGALS9, LIG4, LILRB1, LILRB2, LMO2, LPCAT1, LPP, LRRC32, LRRK2, LSM10, LTA, LTB, LY6E, LY75, MACC1, MACROD1, MAF, MAN2A2, MAN2B1, MAP2K1, MAP3K5, MAP3K8, MAP4K2, MAPK1, MAPKAPK3, MBNL1, MCM2, MCM4, MCM5, MCM7, MDC1, MDFIC, MDM2, MDM4, MELK, MEN1, MET, METTL1, MFGE8, MFHAS1, MFNG, MFSD1, MICB, MIOS, MKI67, MKNK2, MME, MMP9, MND1, MPEG1, MREG, MRTO4, MS4A1, MSH2, MSH6, MST1R, MTF2, MTHFD1L, MTOR, MVP, MX1, MXD3, MYBBP1A, MYBL2, MYC, MYEOV, MYO1C, NABP1, NASP, NCAPD2, NCAPG, NCAPH, NCOA1, NCOR2, NCR1, NDC1, NDC80, NDUFA12, NECTIN2, NEDD9, NEIL1, NEIL2, NEIL3, NEK2, NF1, NFKB1, NFKB2, NFKBIA, NFKBIE, NGFR, NIPA2, NLRC5, NME1, NMRAL1, NOC3L, NOP16, NR4A1, NRIP1, NSD2, NSD3, NT5C3A, NUCKS1, NUF2, NUP107, NUSAP1, OAS1, OAZ1, ODAD3, OIP5, OR13A1, ORC6, OSBPL10, PADI2, PAK1IP1, PAPSS1, PARP14, PARP15, PASK, PBK, PBRM1, PCNA, PDCD1, PDCD4, PDGFA, PDIA6, PDPN, PEG10, PEX5, PFAS, PFKFB3, PGBD5, PHACTR1, PHGDH, PIF1, PIM1, PKMYT1, PLAGL1, PLCB4, PLD1, PLEK, PLK1, PLK4, PMAIP1, POLD4, POLH, POLR1B, POLR1C, POLR2D, POU2AF1, POU2F2, POU3F1, POU4F1, POU6F1, PPAN, PPP1R14B, PPP2R5C, PPP3CB, PPP3R1, PPRC1, PRC1, PRDM1, PRDM15, PRKAR1B, PRKAR2B, PRKDC, PRMT1, PRR15, PSIP1, PSMB7, PSRC1, PTCH1, PTP4A2, PTPN6, PTPRJ, PTTG1, PUS7, PVRIG, PXMP2, QRSL1, QTRT1, RAB3GAP2, RABGAP1, RAC1, RACGAP1, RAD17, RAD21, RAD51, RAI1, RAPGEF2, RASA4, RASAL1, RASGRF1, RASGRP2, RB1, RBBP8NL, RBFOX2, RCN1, RELB, RFC3, RFC4, RFFL, RGCC, RGL3, RHEX, RHOBTB3, RICTOR, RNASET2, RNF144B, RNF19B, RNFT2, RPF2, RPL13, RPL35, RPL6, RPL7, RPS27L, RPS8, RRAD, RRM2, RRM2B, RRP15, RRS1, RSAD1, RSL1D1, RUBCNL, RUMY1, S100Z, SAC3D1, SACK1D, SAMSN1, SBNO2, SCRN1, SEC14L1, SEMA7A, SERINC5, SERPING1, SFXN4, SGCE, SGO2, SGPP1, SGPP2, SH2B2, SH2D1A, SIAH2, SIGLEC14, SIGLEC5, SKA2, SKP2, SLAMF1, SLAMF6, SLC17A9, SLC19A1, SLC25A1, SLC25A27, SLC29A2, SLC2A1, SLC2A3, SLC2A5, SLC30A4, SLC35F2, SLC39A14, SLC7A6, SLCO3A1, SMAD1, SMAD9, SMAGP, SMARCA4, SMARCB1, SMC1A, SMC3, SMC4, SMIM14, SNTA1, SNX11, SNX9, SOCS3, SOX9, SPA17, SPAG5, SPARCL1, SPDL1, SPIB, SPIN4, SPTBN2, SRM, SRSF2, SSBP2, SSTR2, ST14, ST8SIA4, STAG2, STAT1, STAT3, STAT6, STING1, STK38, STK40, STMN1, SUB1, SUGCT, SUSD3, SYBU, SYK, SYNGR2, SYNGR3, TACC1, TACC3, TANK, TAP1, TAPBPL, TAPT1, TBL1X, TCF3, TCF7, TCF7L1, TCL1A, TCL1B, TERF2, TERT, TET3, TFDP1, TFE3, TGFB1, TICAM1, TIGIT, TJP2, TK1, TLCD1, TLE4, TLK2, TLR4, TM2D3, TMC8, TMEM161A, TMEM163, TMPO, TMSB15A, TMX4, TNC, TNF, TNFAIP3, TNFRSF14, TNFRSF17, TNFRSF1A, TNFRSF1B, TNFRSF25, TNFRSF4, TNFRSF9, TNFSF8, TOP2A, TP53INP1, TPD52, TPX2, TRAF1, TRAF3, TRAF4, TRIB1, TRIM59, TRMT1, TROAP, TSC1, TTC27, TTC3, TTK, TUBB, TUBB3, TUBB4B, TYMP, TYMS, UBB, UBE2C, UBE2J1, UBE2S, UBE2T, UBR5, UQCRH, VASP, VCAM1, VEGFA, VOPP1, WASF3, WDFY1, WDR4, WDR76, WEE1, WNK2, XRCC4, YPEL1, ZAP70, ZC3H12A, ZNF385B, ZNF593
Column: bcd-25-0099_supplementary_table_s2_suppst2.xlsx-I_GC_DZ_LZ_gene_signatures-Unnamed_1

Genes (250): ACTG1, ALDH18A1, ALK, AP3S1, APC, APOBEC1, APOBEC3B, APOBEC3D, APOBEC3F, APOBEC3G, APOBEC3H, ARID1B, ARID3A, ATM, ATMIN, ATR, ATRX, AURKA, BACH1, BACH2, BATF2, BAX, BCL11B, BCL2, BCL6, BCL6B, BCL7A, BCR, BHLHE41, BIRC5, BIRC6, BIRC7, BRAF, BRCA1, BRCA2, BRD4, BSN, BTG1, BTG2, CABIN1, CARD11, CASP5, CASP7, CCND2, CCND3, CD19, CD58, CD79A, CD79B, CD83, CD86, CDK4, CDKN1B, CDKN2A, CGAS, CHEK1, CHST2, CIITA, CREBBP, CXCL2, DDX3X, DNTT, DTX1, DTX2, DTX3, DTX4, DUSP11, E2F1, EBF4, EP300, EP400, EPB41, ERAP1, ERAP2, ERCC2, ERCC5, ERCC6, EXO1, EZH2, FANCA, FANCB, FANCG, FANCI, FANCM, FAT4, FBXW7, FOXM1, FOXO1, FSIP2, GFI1, GNA13, GRHPR, GULP1, H1-3, H1-4, HLA-A, HLA-B, HLA-C, HLA-DMA, HLA-DMB, HLA-DPA1, HLA-DPB1, HLA-DQA1, HLA-DQA2, HLA-DQB1, HLA-DQB2, HLA-DQB3, HLA-DRA, HLA-DRB1, HLA-DRB5, HLA-E, ID2, ID3, IGLL5, IKBKE, IKZF3, IL12RB2, IL17RB, IL23R, IL2RB, IL36B, IL36G, IL4I1, IL7R, IRAK1, IRAK2, IRAK3, IRAK4, IRF8, JAG2, KDM5B, KDM6A, KDM6B, KLF2, KLHL14, KLHL21, KLHL6, KMT2B, KMT2C, KMT2D, LAPTM5, LIG4, LTA, LTB, MCL1, MEF2A, MEF2B, MGA, MLH1, MLH3, MSH2, MSH3, MSH4, MSH5, MSH6, MYC, NEDD4, NFKBIB, NFKBID, NLRC5, NOTCH1, NOTCH2, NOTCH3, NOTCH4, OSBPL10, PABPC1, PALB2, PCLO, PDE4DIP, PHLPP1, PIK3C2B, PIK3C3, PIK3CD, PIK3R5, PLCG2, POLB, POLE, POLE2, POLI, POLK, POLN, POLQ, POLR1A, POLR1B, POLR2A, POU2AF1, POU2F3, POU4F2, POU5F1B, POU6F1, POU6F2, PRDM1, PTPRB, PTPRC, PTPRH, RAD50, RAD51B, RAD51D, RAE1, RELA, RET, REV1, REV3L, RFX5, RHOA, RICTOR, RIPK1, RIPK3, S1PR2, S1PR3, SELL, SETD1B, SETDB1, SFI1, SGK1, SI, SMARCA4, SOCS1, SOCS3, SPIB, STAT2, STAT5A, STAT6, STING1, SUZ12, SWAP70, TAP1, TBK1, TCF3, TET1, TET2, TGFB2, TLR1, TLR3, TLR4, TNFRSF13B, TNFRSF14, TNRC18, TP53, TP53BP1, TP63, UBE2A, VPREB1, WEE1, WNT10A, WNT10B, XPO4, XRCC1, ZAP70, ZFP36L1
Column: bcd-25-0099_supplementary_table_s3_suppst3.xlsx-A_HGBCL-DH-BCL2-6_nsSNVs-Unnamed_3

Paper: PMC12209767
